Gene lists read by software from the paper's tables and supplementary files (Rummagene). Names were converted to human gene symbols, whatever the organism studied; row order is not kept.

Genes (5): ACTA2, CALU, CD8A, MRC1, PDGFRA
Column: fonc-11-683951.nxml--Primary_antibody
Caption: and CXCL1, markers which are consistent with the characteristics of inflammatory fibroblasts (iCAFs) ( **Table 3**)  Marker gene expression of ‘Fibroblasts’ and ‘myofibroblasts’ of TISCH databaseLog2FCPDGFRACXCL12CFDDPTCXCL1ACTA2TAGLNMYL9POSTNTPM2

Paper: PMC8209417
